Paper: PMC10815304
Source: Rummagene, which extracts columns of genes from supplementary tables. Genes are given as human symbols even where the study used another organism, and not in the table's order.

Column: genes-15-00072.nxml-Table_1-Gene
Genes (14): BRAF, DSP, GJA5, JPH2, KCNH2, LMNA, MYBPC3, MYH6, MYH7, PKP2, RAF1, SCN5A, TTN, VCL

Column: genes-15-00072.nxml-Table_2-Gene
Genes (23): ACTA1, ACTC1, CACNA1C, COL5A1, DSC2, DSG2, DSP, JUP, KCND3, KCNE3, KCNQ1, LDB3, LMNA, MYBPC3, MYH11, MYH6, NOTCH1, PKP2, PRKAG2, RAF1, RYR2, TNNI3, TTN
